Paper: PMC1488845
Gene lists read by software from the paper's tables and supplementary files (Rummagene). Names were converted to human gene symbols, whatever the organism studied; row order is not kept.

Column: 1471-2164-7-108.nxml--Regulated_1
Caption: In Table **1**  Regulators and regulated genes observed in bifan motifs in S. cerevisiae and references to the relevant literatureCLN3ACS1GLK1UGA4ENA1ENO1ENO2FBP1
Genes (5): ACSL1, CLN3, ENO1, ENO2, FBP1
